Gene lists read by software from the paper's tables and supplementary files (Rummagene). Names were converted to human gene symbols, whatever the organism studied; row order is not kept.

Genes (34): ADH1C, ANGPTL8, APOA5, CHTF8, COL4A4, CST3, FLG, GPLD1, IDI2, INSC, LIPC, LPA, MADD, MSR1, NPFFR2, NUBP2, OR2B11, PDE3B, PDZK1, PYGM, RAP1GAP, RHAG, RNF186, RORC, SDR42E1, SIGLEC1, SLC22A1, SLC22A11, SLC22A2, SLCO1B1, TNFRSF13B, UGT1A10, UPB1, ZNF563
Column: NIHMS1651539-supplement-2.xlsx-ST6-Unnamed_18; NIHMS1651539-supplement-2.xlsx-ST6-Unnamed_19
Caption: We first examined the consistency of the biomarker measurements10,11. After adjusting for statin usage (**Supplementary Table 1a**)

Genes (434): A1CF, ABCA1, ABCA5, ABCB11, ABCB4, ABCB9, ABCC10, ABCC2, ABCG2, ABCG5, ABCG8, ACACB, ACOXL, ACSL5, ACTMAP, ADAM15, ADAMTS13, ADAMTS3, ADAMTS4, ADH1B, AEBP1, AFMID, AGPAT4, ALB, ALDOB, ALPK2, ALPL, AMIGO1, AMPD2, ANAPC4, ANAPC5, ANGPTL4, ANGPTL8, ANK1, ANKDD1B, ANKH, ANO5, ANXA9, AOC1, APBA3, APCS, APOA1, APOA4, APOA5, APOB, APOC3, APOE, APOH, APOL3, ARHGAP39, ARHGAP45, ARHGEF16, ARHGEF19, ASCC2, ATP13A1, B4GALNT2, BCAM, BCL3, BDP1, BHMT, BRCA1, BYSL, C12orf43, C19orf38, C3orf62, C4orf36, CABIN1, CACNG1, CARMIL1, CARMIL2, CASR, CBFA2T3, CCL22, CCNP, CD248, CD86, CDC42BPB, CDKN2A, CELSR2, CEP164, CES3, CETP, CGN, CGNL1, CHRNE, CKAP5, CLDN24, CLEC10A, CLIP1, COL18A1, COL4A2, COL7A1, COQ5, CPNE7, CPT1A, CRAMP1, CRP, CSF1R, CST1, CST2, CST9L, CTSS, CTU2, CUBN, DAGLB, DALRD3, DCAF12, DCST1, DDRGK1, DERL3, DGKD, DHX38, DLK2, DNAH2, DNAI4, DNAJC13, DNMBP, DOCK4, DOCK6, DTL, DUSP23, DVL2, DYNC1LI1, ECE1, EIF2B4, ELAPOR1, ELP1, ELP5, EML4, ENPP1, ENPP3, EPB41L5, ERBB2, EXOC3L4, FAAP100, FANCA, FBXO40, FCGR2A, FCGRT, FCRLA, FCRLB, FER1L5, FGF23, FLAD1, FLT3LG, FN3K, FNDC1, FNIP1, FUT1, G6PC2, GAB1, GALNT5, GATA4, GBGT1, GCM2, GH1, GHRHR, GIMAP7, GJD3, GLI1, GOLGB1, GOT1, GPLD1, GPT, GRAMD1A, GSDMB, GSTA2, GSTM5, GUCY2D, GYS2, HAL, HERC3, HERPUD1, HGF, HGFAC, HIP1R, HJURP, HK1, HKDC1, HNF1A, HNF4A, HOXD1, HS6ST1, HSD17B13, HSPG2, HTT, IGF2R, IGFALS, IGFBP3, IL38, INA, INS, IQGAP2, IRGC, JAK2, JMJD1C, KCNJ11, KCNK6, KEL, KIF27, KLK11, KRI1, LAT2, LCAT, LDAH, LDLR, LILRB2, LIPC, LIPG, LMF1, LPA, LPL, LRP2, LYZ, M6PR, MACF1, MAP1A, MAP3K4, MAP4K2, MAPK8IP3, MAS1, MC4R, MCL1, MCM9, METTL21A, MFSD12, MINDY1, MLXIP, MROH2A, MRPL18, MRPL9, MRS2, MTA1, MTTP, MYBPHL, MYH9, MYO5B, NAALADL1, NBPF3, NEURL4, NFAT5, NFATC1, NLRC5, NLRP3, NOSTRIN, NPC1L1, NPHS1, NR1H3, NR1H4, NRIP1, NUDCD3, OBP2B, OCEL1, OMG, OR2B11, OR5AS1, OR5D16, OR6Y1, OR8U1, OSGIN1, P2RX7, P2RY2, PAFAH1B2, PAH, PARP10, PCNX3, PCSK6, PCSK7, PCSK9, PCYOX1, PDE7A, PDLIM4, PFKL, PGAP6, PGP, PIEZO1, PINX1, PITPNM2, PIWIL3, PKD2L1, PKHD1, PLA2G12A, PLCB3, PLCG2, PLD1, PLEKHH2, PLG, PLSCR3, PMFBP1, PNLDC1, POR, PPP2R1B, PPP2R3A, PRKAG1, PRMT6, PRPF38B, PRRG2, PSMA1, PTPN12, PTPN22, PVR, PYGB, QARS1, R3HDM2, RAB21, RAB29, RAD51AP1, RALGDS, RAP1GAP, RAPSN, RBM47, RECQL4, RESF1, RNF123, RORA, RPL3L, RRBP1, RREB1, RSRP1, SAG, SCAF1, SCARB1, SEMA4G, SERPINA1, SERPINF2, SF3B3, SH2B3, SH3TC1, SIGLEC1, SIRT3, SLC12A3, SLC14A2, SLC22A1, SLC22A11, SLC22A12, SLC22A3, SLC23A1, SLC25A29, SLC25A45, SLC2A6, SLC2A9, SLC30A10, SLC33A1, SLC34A3, SLC39A13, SLC39A4, SLC47A1, SLC47A2, SLC5A6, SLC6A19, SLC7A6OS, SLC7A9, SLCO1A2, SLCO1C1, SNX8, SOS2, SPDL1, SPEM1, SPSB3, SPTA1, SSTR5, ST3GAL4, STAB1, STARD3, STARD9, STKLD1, STX1A, SURF2, SVEP1, SYNE2, SYNGR4, TAT, TCIRG1, TDP2, TDRD15, TET2, TEX14, TFAP2D, TFR2, THBS3, TIMD4, TIRAP, TM6SF2, TMC4, TMC6, TMC8, TMED6, TMEM106C, TNFRSF10C, TNFRSF13B, TNFRSF17, TNFSF14, TOMM40, TP53, TRAF1, TRAFD1, TRAPPC6A, TRIM41, TRIM46, TRIM5, TRIM58, TRIP6, TRMU, TRPM8, TTN, UBQLNL, UGT2B10, UGT2B7, ULK3, USP40, USP8, UVRAG, WASHC4, WBP1L, WDCP, WDR1, WFS1, XDH, YDJC, YY1AP1, ZAN, ZBTB10, ZHX3, ZNF101, ZNF12, ZNF251, ZNF276, ZNF335, ZNF462, ZNF518B, ZNF778, ZNF800, ZPR1, ZYX
Column: NIHMS1651539-supplement-2.xlsx-ST7-Unnamed_18
Caption: We first examined the consistency of the biomarker measurements10,11. After adjusting for statin usage (**Supplementary Table 1a**)

Genes (436): A1CF, ABCA1, ABCA5, ABCB11, ABCB4, ABCB9, ABCC10, ABCC2, ABCG2, ABCG5, ABCG8, ACACB, ACOXL, ACSL5, ACTMAP, ADAM15, ADAMTS13, ADAMTS3, ADAMTS4, ADH1B, AEBP1, AFMID, AGPAT4, ALB, ALDOB, ALPK2, ALPL, AMIGO1, AMPD2, ANAPC4, ANAPC5, ANGPTL4, ANGPTL8, ANK1, ANKDD1B, ANKH, ANO5, ANXA9, AOC1, APBA3, APCS, APOA1, APOA4, APOA5, APOB, APOC3, APOE, APOH, APOL3, ARHGAP39, ARHGAP45, ARHGEF16, ARHGEF19, ASCC2, ATP13A1, B4GALNT2, BCAM, BCL3, BDP1, BHMT, BRCA1, BYSL, C12orf43, C19orf38, C3orf62, C4orf36, CABIN1, CACNG1, CARMIL1, CARMIL2, CASR, CBFA2T3, CCL22, CCNP, CD248, CD86, CDC42BPB, CDKN2A, CELSR2, CEP164, CES3, CETP, CGN, CGNL1, CHRNE, CKAP5, CLDN24, CLEC10A, CLIP1, COL18A1, COL4A2, COL7A1, COQ5, CPNE7, CPT1A, CRAMP1, CRP, CSF1R, CST1, CST2, CST9L, CTSS, CTU2, CUBN, DAGLB, DALRD3, DCAF12, DCST1, DDRGK1, DERL3, DGKD, DHX38, DLK2, DNAH2, DNAI4, DNAJC13, DNMBP, DOCK4, DOCK6, DTL, DUSP23, DVL2, DYNC1LI1, ECE1, EIF2B4, ELAPOR1, ELP1, ELP5, EML4, ENPP1, ENPP3, EPB41L5, ERBB2, EXOC3L4, FAAP100, FANCA, FBXO40, FCGR2A, FCGRT, FCRLA, FCRLB, FER1L5, FGF23, FLAD1, FLT3LG, FN3K, FNDC1, FNIP1, FUT1, G6PC2, GAB1, GALNT5, GATA4, GBGT1, GCM2, GH1, GHRHR, GIMAP7, GJD3, GLI1, GOLGB1, GOT1, GPLD1, GPT, GRAMD1A, GSDMB, GSTA2, GSTM5, GUCY2D, GYS2, HAL, HERC3, HERPUD1, HGF, HGFAC, HIP1R, HJURP, HK1, HKDC1, HNF1A, HNF4A, HOXD1, HS6ST1, HSD17B13, HSPG2, HTT, IGF2R, IGFALS, IGFBP3, IL38, INA, INS, IQGAP2, IRGC, JAK2, JMJD1C, KCNJ11, KCNK6, KEL, KIF27, KLK11, KRI1, LAT2, LCAT, LDAH, LDLR, LILRB2, LIPC, LIPG, LMF1, LPA, LPL, LRP2, LYZ, M6PR, MACF1, MAP1A, MAP3K4, MAP4K2, MAPK8IP3, MAS1, MC4R, MCL1, MCM9, METTL21A, MFSD12, MINDY1, MLXIP, MRC1, MROH2A, MRPL18, MRPL9, MRS2, MTA1, MTTP, MYBPHL, MYH9, MYO5B, NAALADL1, NBPF3, NEURL4, NFAT5, NFATC1, NLRC5, NLRP3, NOSTRIN, NPC1L1, NPHS1, NR1H3, NR1H4, NRIP1, NUDCD3, OBP2B, OCEL1, OMG, OR2B11, OR5AS1, OR5D13, OR5D16, OR6Y1, OR8U1, OSGIN1, P2RX7, P2RY2, PAFAH1B2, PAH, PARP10, PCNX3, PCSK6, PCSK7, PCSK9, PCYOX1, PDE7A, PDLIM4, PFKL, PGAP6, PGP, PIEZO1, PINX1, PITPNM2, PIWIL3, PKD2L1, PKHD1, PLA2G12A, PLCB3, PLCG2, PLD1, PLEKHH2, PLG, PLSCR3, PMFBP1, PNLDC1, POR, PPP2R1B, PPP2R3A, PRAG1, PRKAG1, PRMT6, PRPF38B, PRRG2, PSMA1, PTPN12, PTPN22, PVR, PYGB, R3HDM2, RAB21, RAB29, RAD51AP1, RALGDS, RAP1GAP, RAPSN, RBM47, RECQL4, RESF1, RNF123, RORA, RPL3L, RRBP1, RREB1, RSRP1, SAG, SCAF1, SCARB1, SCRT1, SEMA4G, SERPINA1, SERPINF2, SF3B3, SH2B3, SH3TC1, SIGLEC1, SIRT3, SLC12A3, SLC14A2, SLC22A1, SLC22A11, SLC22A12, SLC22A3, SLC23A1, SLC25A29, SLC25A45, SLC2A6, SLC2A9, SLC30A10, SLC33A1, SLC34A3, SLC39A13, SLC39A4, SLC47A1, SLC47A2, SLC5A6, SLC6A19, SLC7A6OS, SLC7A9, SLCO1A2, SLCO1C1, SNX8, SOS2, SPDL1, SPEM1, SPSB3, SPTA1, SSTR5, ST3GAL4, STAB1, STARD3, STARD9, STKLD1, STX1A, SURF2, SVEP1, SYNE2, SYNGR4, TAT, TCIRG1, TDP2, TDRD15, TET2, TEX14, TFAP2D, TFR2, THBS3, TIMD4, TIRAP, TM6SF2, TMC4, TMC6, TMC8, TMED6, TMEM106C, TNFRSF10C, TNFRSF13B, TNFRSF17, TNFSF14, TP53, TRAF1, TRAFD1, TRAPPC6A, TRIM41, TRIM46, TRIM5, TRIM58, TRIP6, TRMU, TRPM8, TTN, UBQLNL, UGT2B10, UGT2B7, ULK3, USP40, USP8, UVRAG, WASHC4, WBP1L, WDCP, WDR1, WFS1, XDH, YDJC, YY1AP1, ZAN, ZBTB10, ZHX3, ZNF101, ZNF12, ZNF251, ZNF276, ZNF335, ZNF462, ZNF518B, ZNF778, ZNF800, ZPR1, ZYX
Column: NIHMS1651539-supplement-2.xlsx-ST7-Unnamed_19
Caption: We first examined the consistency of the biomarker measurements10,11. After adjusting for statin usage (**Supplementary Table 1a**)

Genes (23): ATXN2L, BCL9, BOLA2B, C13orf42, C16orf54, CDRT4, CORO1A, CST3, CYP2A7, GYPA, HLA-DQA1, HNF1B, KLF13, KLHL22, MPV17L, PDZK1, PRAME, PRAMEF4, SLCO1B3, SPATA31A6, SYNRG, TUFM, UFD1
Column: NIHMS1651539-supplement-2.xlsx-ST10A-Unnamed_3
Caption: We first examined the consistency of the biomarker measurements10,11. After adjusting for statin usage (**Supplementary Table 1a**)

Genes (30): ABCB4, ABCG8, ADH1B, ANKH, APOE, CARMIL1, COL4A4, DCST1, FLG, FLT3LG, HNF4A, KCNJ11, LPA, LYZ, MAP4K2, OBP2B, OR5AS1, OR5D13, PCSK9, PTPN22, RAPSN, SERPINA1, SLC22A1, SOS2, STARD3, STKLD1, TM6SF2, USP8, WFS1, YDJC
Column: NIHMS1651539-supplement-2.xlsx-ST13A-Unnamed_16
Caption: We first examined the consistency of the biomarker measurements10,11. After adjusting for statin usage (**Supplementary Table 1a**)

Genes (29): ABCB4, ABCG8, ADH1B, ANKH, APOE, CARMIL1, COL4A4, DCST1, FLG, FLT3LG, HNF4A, KCNJ11, LPA, LYZ, MAP4K2, OBP2B, OR5AS1, PCSK9, PTPN22, RAPSN, SERPINA1, SLC22A1, SOS2, STARD3, STKLD1, TM6SF2, USP8, WFS1, YDJC
Column: NIHMS1651539-supplement-2.xlsx-ST13A-Unnamed_17
Caption: We first examined the consistency of the biomarker measurements10,11. After adjusting for statin usage (**Supplementary Table 1a**)

Genes (1066): A1CF, AAGAB, AAK1, ABCA1, ABCA5, ABCA6, ABCA9, ABCB11, ABCB9, ABCC1, ABCC2, ABCC6, ABCG2, ABCG5, ABCG8, ABO, ACADS, ACAP1, ACO2, ACOXL, ACSL6, ACVR1C, ACVRL1, ACYP2, ADAM15, ADAMTS7, ADGRL2, ADO, AFAP1, AFDN, AGPAT4, AHNAK, AK8, AKT2, ALDH16A1, ALDH1A2, ALDH1L1, ALPL, AMPD3, ANAPC4, ANGPTL4, ANK1, ANKRD35, ANKRD55, ANKS1A, ANKS3, ANO5, ANXA9, AOC1, AP2A2, APBA3, APCS, APH1B, APOA5, APOB, APOC1, APOH, APOL3, APOLD1, APPL2, AQR, ARCN1, ARHGAP29, ARHGAP39, ARHGAP45, ARHGAP9, ARID1A, ARID5B, ARL15, ARMC9, ARPP19, ARSG, ASAP3, ASGR1, ASGR2, ASIC2, ATF6, ATG16L1, ATP13A1, ATP1B2, ATP4A, ATP6V0A2, ATP6V0D1, ATP6V1B1, ATXN10, ATXN2, AXL, B4GALNT3, BAIAP2L1, BAIAP2L2, BANP, BCAM, BCAR1, BCAS2, BCAS3, BCL11A, BCL2L14, BCL3, BICC1, BIN1, BIN3, BLOC1S3, BLTP3A, BMF, BMP2K, BNC2, BPTF, BRCA1, BRD3, BRD3OS, BRF1, BRWD1, BSN, BUD13, C1QTNF8, C2, C22orf15, C4orf17, C9, CAB39L, CACNB2, CAMK2B, CAMKV, CAMTA1, CAMTA2, CAPN12, CASKIN2, CASR, CASZ1, CBFA2T3, CBLC, CBX2, CCDC33, CCDC62, CCND3, CD22, CD33, CD36, CD68, CDC27, CDC37, CDC42, CDC42BPB, CDHR4, CDK12, CDK18, CDK6, CDKL1, CDKN1B, CDYL2, CELA3A, CELA3B, CELSR2, CEMIP, CEP164, CEP68, CEP89, CERS4, CERS6, CES1, CES2, CETP, CFL1, CFLAR, CGNL1, CHD9, CHKA, CHMP1A, CHRNA9, CHRNB1, CIBAR2, CIITA, CLASP2, CLASRP, CLDN7, CLEC4M, CLPTM1, CLTB, CMIP, CNBD2, CNNM2, CNOT4, CNPY3, COBLL1, COL18A1, COL25A1, COL4A1, COL4A2, COL7A1, COLEC10, COQ3, COQ8B, CPEB3, CPEB4, CPN1, CPS1, CPT1A, CREB3L2, CRK, CROT, CRP, CRTAM, CSDE1, CSF1, CSGALNACT1, CSHL1, CSK, CSMD2, CST1, CST3, CST9, CTCFL, CTNNA3, CTRB2, CUBN, CUTC, CUX1, CUX2, CXCR5, CYBRD1, CYP1A2, CYP20A1, CYP24A1, CYP26A1, CYP2A6, CYP2R1, CYRIB, DAB2, DAND5, DAXX, DCC, DCDC2, DCLK2, DCPS, DENND2D, DGKB, DGKD, DGKG, DHODH, DHRS9, DHX38, DLG4, DLG5, DLGAP1, DMTN, DNAH1, DNAH2, DNAH3, DNAJC17, DNM2, DNMT3A, DOCK4, DOCK6, DOCK7, DOK2, DPEP1, DPF1, DPF2, DPF3, DPP3, DRAM1, DRD2, DTNB, DTNBP1, DTX3L, DUSP12, DUSP22, DUSP23, DVL2, DYM, E2F2, E2F3, EEPD1, EFNA1, EFNA5, EGF, EHBP1L1, EIF3G, EIF4A1, EIF4E, EIF4G3, EIF5A, ELF3, ELL, ELOC, EMILIN2, EML2, ENPP3, ENTPD6, EPAS1, EPB41L4B, EPB41L5, EPHB4, EPRS1, ERBB4, ETS1, EVI5, EXD3, EXOC4, EXOC6, EXOSC10, EYA2, EZR, F2R, FABP1, FADS2, FAIM2, FAM117A, FAM13A, FAM222B, FAM234A, FBRSL1, FBXL20, FBXO11, FBXO36, FBXO46, FCER1A, FCGR2A, FCGR2B, FCGR3B, FCGRT, FCRL6, FCRLA, FCRLB, FDFT1, FGF21, FGF23, FGF6, FGF7, FIGN, FIRRM, FKBP5, FLG, FLI1, FLT3, FN3KRP, FNDC3B, FOXA3, FRAT1, FSD2, FUBP3, FUT1, FUT2, FUT3, FUT6, FXR2, GAB1, GAB2, GABRA2, GADD45B, GADD45G, GALK1, GALNT2, GALNT3, GALNT6, GAS7, GC, GCK, GCKR, GCNT2, GDF7, GFAP, GGT1, GGT7, GHR, GHRHR, GIGYF2, GIPR, GLRX, GLS2, GLT8D2, GMDS, GNA11, GNAS, GNG7, GOT1, GPAM, GPLD1, GPR139, GPR149, GPSM1, GPT, GRB2, GSDMD, GSTA1, GSTM2, GSTT2, GYPC, GYS2, H2AC6, H2BC4, H4C3, HAGH, HAL, HAPLN4, HAVCR1, HBG2, HBS1L, HDAC5, HDAC7, HDGFL2, HECW2, HERPUD2, HFE, HGFAC, HIVEP3, HK1, HKDC1, HLA-A, HLA-B, HLA-C, HLA-DMA, HLA-DPB1, HLA-DQA1, HLA-DQB1, HLA-DRA, HLA-DRB1, HLA-DRB5, HLF, HM13, HMBS, HMCN2, HMG20A, HMGA2, HMGXB3, HNF1A, HNF4A, HORMAD1, HOXD10, HOXD11, HP, HP1BP3, HPN, HPSE2, HSD17B11, HSD17B14, HSD17B6, HSP90AA1, HSPA1L, HSPA4, IFI27L2, IFIT2, IFT172, IFT46, IGF1, IGF1R, IGF2BP2, IGF2BP3, IGF2R, IGFBP3, IGFBP4, IGHMBP2, IKZF2, IKZF3, IL12RB1, IL17A, IL27RA, IL2RA, IL40, IL6R, ILRUN, INHBE, INS-IGF2, INSR, INTS9, IRF2BP1, IRF4, ISG20L2, ITGAD, ITIH4, ITPK1, ITSN2, JAG1, JOSD1, KALRN, KANK2, KAT6A, KCNB2, KCNIP2, KCNK16, KCNK6, KCNMB3, KCNN1, KCNQ1, KDM4B, KIAA0319, KIAA1614, KIAA1755, KIF1C, KIF27, KIF3C, KIFC2, KIR3DL1, KIRREL3, KLC3, KLF10, KLF2, KLHL24, KLHL8, KMT5C, KPNA1, KPNA3, KRI1, KYAT1, L3MBTL3, LAG3, LAMA5, LAMC1, LANCL1, LCORL, LDLR, LEMD2, LEPR, LGR6, LILRB5, LIPA, LIPG, LITAF, LLGL2, LMF1, LMO1, LNPK, LOC400499, LONRF1, LPA, LPL, LRBA, LRP2, LRRC1, LRRC24, LRRC25, LRRC75B, LST1, LTA, LTBP3, LTBR, MACO1, MAD1L1, MADD, MAFB, MAP2K7, MAP3K3, MAP3K4, MAP4K5, MAPK12, MARK3, MARK4, MASP2, MCC, MCL1, MEAK7, MECOM, MED13, MEF2C, MEGF9, MEIOB, MEIOSIN, MFN2, MGMT, MGRN1, MICAL3, MICB, MIDEAS, MIDN, MIER1, MLXIP, MLXIPL, MMP11, MMP9, MPDU1, MPP3, MPZL2, MRAS, MS4A4A, MSR1, MTARC1, MTF2, MTFR1, MTMR3, MTRFR, MTTP, MUC1, MYEOV, MYH10, MYLK4, MYO15A, MYO1F, MYO7A, MYO9A, MYO9B, MYPOP, NAA38, NAB2, NAPB, NBPF3, NCKAP5L, NCOA3, NCOA7, NCOR2, NCR3, NDOR1, NECTIN2, NEMP1, NF1, NFE2L2, NFIA, NFIC, NFIX, NFKB1, NFKBIA, NIBAN1, NINJ1, NLRC3, NLRC5, NLRP6, NOP58, NOS3, NOSIP, NOSTRIN, NOTCH1, NPC1L1, NPHP3, NR1H4, NR1I2, NR2F6, NRG1, NRG4, NRXN2, NSMCE2, NT5C, NT5DC1, NTRK1, NTSR1, NUCKS1, NUCLEOLIN, NUDC, NUP85, NUP93, NUP98, NYNRIN, ONECUT1, ONECUT2, OPA3, OSGIN1, OXSR1, PACS2, PALM3, PAN3, PANX1, PAPLN, PAPPA2, PAX8, PCSK5, PCSK9, PDE10A, PDE1A, PDE3A, PDE3B, PDE4A, PDE4D, PDILT, PDPR, PEPD, PEX14, PEX39, PEX7, PFKM, PFKP, PFN1, PGAP4, PGS1, PHACTR1, PHC1, PHF23, PIAS3, PIEZO1, PIK3AP1, PIK3C2B, PISD, PITPNC1, PITPNM2, PIWIL3, PKD1, PKD2, PKHD1, PLAUR, PLCB3, PLCG2, PLEC, PLEKHG4, PLLP, PLPPR3, PLTP, PLXNA2, PLXND1, PMFBP1, PNPLA3, PNPLA7, POLR2A, POLR3H, POR, POU2AF1, PPARD, PPARG, PPM1N, PPP1R13L, PPP1R37, PPP4R4, PPP5C, PPP6R2, PRKAB1, PRKAG2, PRKAR1B, PRKCE, PRKD2, PRKN, PRPF31, PRR12, PRR14L, PRR5L, PRRC2C, PRUNE1, PSD4, PSMD13, PTBP1, PTPN4, PTPRO, PTPRR, PTPRU, PTTG1IP, PUM2, PWWP3A, PYROXD2, QSER1, QSOX2, QTGAL, R3HDM2, RAB31, RAB37, RAD51B, RAI14, RAP1GAP, RAPGEF3, RASA2, RASA3, RASGRP3, RAVER1, RBFOX2, RBMS1, RBMS3, RBPMS, RCL1, RCN3, RELB, RGS17, RGS19, RGS6, RHOBTB2, RHPN2, RIBC2, RILPL1, RIN3, RMI2, RNF212B, RNF213, RNF215, RNF217, ROCK1, RORC, RPL13A, RPL6, RPRD2, RPS11, RRAGD, RRAS, RREB1, RSPO3, RUNX3, RYR1, S1PR2, SACK1E, SAE1, SALL1, SBF1, SBNO1, SBNO2, SCAF4, SCARB1, SCUBE3, SDC1, SDC4, SEC24B, SELENOI, SELL, SEMA3B, SEMA4G, SEMA7A, SENP1, SERPINA1, SERPINA10, SERPINA2, SERPINA6, SERPINF2, SERTAD2, SETBP1, SETD2, SGK1, SGMS1, SGSM1, SH2B2, SH2D2A, SH3BP1, SHARPIN, SHBG, SHC1, SHH, SIGLEC1, SIGLEC9, SIK3, SIM2, SIPA1L3, SKAP1, SKI, SLAMF7, SLC12A3, SLC12A8, SLC14A2, SLC16A9, SLC17A3, SLC17A7, SLC17A8, SLC1A5, SLC22A1, SLC22A12, SLC22A2, SLC22A3, SLC22A4, SLC25A29, SLC25A35, SLC25A47, SLC2A4, SLC2A9, SLC30A10, SLC30A8, SLC35D1, SLC38A7, SLC39A12, SLC39A4, SLC39A8, SLC43A1, SLC43A2, SLC44A2, SLC60A1, SLC7A1, SLC7A7, SLC7A9, SLC8A1, SLCO1B1, SLCO1B3, SLF2, SLFNL1, SMAD3, SMARCA4, SMC6, SMG1, SMG6, SMIM1, SMYD2, SND1, SNRPC, SNX13, SNX17, SOCS2, SOCS3, SOCS6, SOD3, SOX15, SP7, SPACA6, SPC24, SPC25, SPEG, SPICE1, SPIRE2, SPPL2A, SPPL3, SPTBN1, SREK1IP1, SSBP3, SSTR5, ST3GAL4, ST6GAL1, STAM, STARD10, STARD13, STARD3NL, STAT5B, STK33, STON1-GTF2A1L, STRN, STX10, SUGP1, SULF2, SUSD5, SWAP70, SYNE1, SYVN1, TAB1, TAF4, TAF5, TANGO6, TAOK2, TBC1D8, TBCD, TBL1XR1, TBX21, TCEA2, TCEA3, TCF3, TCF7L1, TCF7L2, TDRD10, TEAD4, TECTB, TEDC1, TENM4, TENT5A, TET2, TF, TFAP2B, TFCP2, TFCP2L1, TFEB, TGFB1, THADA, THAP9, THRB, TIMM29, TJP3, TLCD2, TLE3, TLE4, TLE5, TLK1, TLN2, TMC4, TMC6, TMC8, TMEM123, TMEM151A, TMEM50A, TMPRSS11E, TMPRSS2, TMPRSS6, TNFAIP6, TNFRSF10B, TNFRSF11A, TNFRSF13B, TNFSF11, TNFSF12, TNFSF14, TNIK, TNIP1, TNK1, TNK2, TNKS2, TNPO1, TNXB, TOM1, TOMM40, TOP1, TOR1B, TOX2, TP53, TPCN2, TPRX2, TRAF1, TRAF3, TRAF7, TRH, TRIB1, TRIM13, TRIM2, TRIM24, TRIM37, TRIM5, TRPS1, TSBP1, TSC2, TSHZ2, TSPAN8, TTC39B, TTN, TYK2, UBASH3B, UBE2B, UGT2B15, UGT2B7, UPB1, USO1, USP24, USP3, USP37, USP43, USP47, USP48, VASP, VEGFA, VMP1, VPS13C, WASHC4, WBP1L, WDR72, WDR81, WNT1, WNT9B, WRAP53, WT1, WWP2, YBX2, YWHAB, ZBTB16, ZBTB20, ZBTB35, ZBTB4, ZBTB40, ZBTB46, ZBTB7A, ZBTB7B, ZBTB7C, ZC3H4, ZC3HC1, ZCCHC7, ZDHHC18, ZFHX3, ZFP91, ZFPM1, ZFYVE1, ZHX3, ZMIZ1, ZNF16, ZNF160, ZNF19, ZNF226, ZNF251, ZNF28, ZNF280D, ZNF318, ZNF34, ZNF468, ZNF512B, ZNF554, ZNF563, ZNF582, ZNF608, ZNF613, ZNF644, ZNF652, ZNF704, ZNF76, ZNF793, ZNF800, ZNF845, ZPR1, ZSCAN1, ZYG11B
Column: NIHMS1651539-supplement-2.xlsx-ST14A-Unnamed_21
Caption: We first examined the consistency of the biomarker measurements10,11. After adjusting for statin usage (**Supplementary Table 1a**)

Genes (1077): A1CF, AAGAB, AAK1, ABCA1, ABCA5, ABCA6, ABCA9, ABCB11, ABCB9, ABCC1, ABCC2, ABCC6, ABCG2, ABCG5, ABCG8, ABO, ACADS, ACAP1, ACO2, ACOXL, ACSL6, ACVR1C, ACVRL1, ACYP2, ADAM15, ADAMTS7, ADGRL2, ADO, AFAP1, AFDN, AGPAT4, AHNAK, AK8, AKT2, ALDH16A1, ALDH1A2, ALDH1L1, ALPL, AMPD3, ANAPC4, ANGPTL4, ANK1, ANKRD35, ANKRD55, ANKS1A, ANKS3, ANO5, ANXA9, AOC1, AP2A2, APBA3, APCS, APH1B, APOA5, APOB, APOC1, APOH, APOL3, APOLD1, APPL2, AQR, ARCN1, ARHGAP29, ARHGAP39, ARHGAP45, ARHGAP9, ARID1A, ARID5B, ARL15, ARMC9, ARPP19, ARSG, ASAP3, ASGR1, ASGR2, ASIC2, ATF6, ATG16L1, ATP13A1, ATP1B2, ATP4A, ATP6V0A2, ATP6V0D1, ATP6V1B1, ATXN10, ATXN2, AXL, B4GALNT3, BAIAP2L1, BAIAP2L2, BANP, BCAM, BCAR1, BCAS2, BCAS3, BCL11A, BCL2L14, BCL3, BICC1, BIN1, BIN3, BLOC1S3, BLTP3A, BMF, BMP2K, BNC2, BPTF, BRCA1, BRD3, BRD3OS, BRF1, BRWD1, BSN, BUD13, C1QTNF8, C2, C22orf15, C4orf17, C9, CAB39L, CACNB2, CAMK2B, CAMKV, CAMTA1, CAMTA2, CAPN12, CASKIN2, CASR, CASZ1, CBFA2T3, CBLC, CBX2, CCDC33, CCDC62, CCND3, CD22, CD33, CD36, CD68, CDC27, CDC37, CDC42, CDC42BPB, CDHR4, CDK12, CDK18, CDK6, CDKL1, CDKN1B, CDYL2, CELA3A, CELA3B, CELSR2, CEMIP, CEP164, CEP68, CEP89, CERS4, CERS6, CES1, CES2, CETP, CFL1, CFLAR, CGNL1, CHD9, CHKA, CHMP1A, CHRNA9, CHRNB1, CIBAR2, CIITA, CLASP2, CLASRP, CLDN7, CLEC4M, CLPTM1, CLTB, CMIP, CNBD2, CNNM2, CNOT4, CNPY3, COBLL1, COL18A1, COL25A1, COL4A1, COL4A2, COL7A1, COLEC10, COQ3, COQ8B, CPEB3, CPEB4, CPN1, CPS1, CPT1A, CREB3L2, CRK, CROT, CRP, CRTAM, CSDE1, CSF1, CSGALNACT1, CSHL1, CSK, CSMD2, CST1, CST3, CST9, CTCFL, CTNNA3, CTRB2, CUBN, CUTC, CUX1, CUX2, CXCR5, CYBRD1, CYP1A2, CYP20A1, CYP24A1, CYP26A1, CYP2A6, CYP2R1, CYRIB, DAB2, DAND5, DAXX, DCC, DCDC2, DCLK2, DCPS, DENND2D, DGKB, DGKD, DGKG, DHODH, DHRS9, DHX38, DLG4, DLG5, DLGAP1, DMTN, DNAH1, DNAH2, DNAH3, DNAJC17, DNM2, DNMT3A, DOCK4, DOCK6, DOCK7, DOK2, DPEP1, DPF1, DPF2, DPF3, DPP3, DRAM1, DRD2, DTNB, DTNBP1, DTX3L, DUSP12, DUSP22, DUSP23, DVL2, DYM, E2F2, E2F3, EEPD1, EFNA1, EFNA5, EGF, EHBP1L1, EIF3G, EIF4A1, EIF4E, EIF4G3, EIF5A, ELF3, ELL, ELOC, EMILIN2, EML2, ENPP3, ENTPD6, EPAS1, EPB41L4B, EPB41L5, EPHB4, EPRS1, ERBB4, ETS1, EVI5, EXD3, EXOC4, EXOC6, EXOSC10, EYA2, EZR, F2R, FABP1, FADS2, FAIM2, FAM117A, FAM13A, FAM222B, FAM234A, FBRSL1, FBXL20, FBXO11, FBXO36, FBXO46, FCER1A, FCGR2A, FCGR2B, FCGR3B, FCGRT, FCRL6, FCRLA, FCRLB, FDFT1, FGF21, FGF23, FGF6, FGF7, FIGN, FIRRM, FKBP5, FLG, FLI1, FLT3, FN3KRP, FNDC3B, FOXA3, FRAT1, FSD2, FUBP3, FUT1, FUT2, FUT3, FUT6, FXR2, GAB1, GAB2, GABRA2, GADD45B, GADD45G, GALK1, GALNT2, GALNT3, GALNT6, GAS7, GC, GCK, GCKR, GCNT2, GDF7, GFAP, GGT1, GGT7, GHR, GHRHR, GIGYF2, GIPR, GLRX, GLS2, GLT8D2, GMDS, GNA11, GNAS, GNG7, GOT1, GPAM, GPIHBP1, GPLD1, GPR139, GPR149, GPSM1, GPT, GRB2, GSDMD, GSE1, GSTA1, GSTM2, GSTT2, GYPC, GYS2, H2AC6, H4C3, HAGH, HAL, HAPLN4, HAVCR1, HBG2, HBS1L, HDAC5, HDAC7, HDGFL2, HECW2, HERPUD2, HFE, HGFAC, HIVEP3, HK1, HKDC1, HLA-A, HLA-B, HLA-C, HLA-DMA, HLA-DPB1, HLA-DQA1, HLA-DQB1, HLA-DRA, HLA-DRB1, HLA-DRB5, HLF, HM13, HMBS, HMCN2, HMG20A, HMGA2, HMGXB3, HNF1A, HNF1B, HNF4A, HORMAD1, HOXD10, HOXD11, HP, HP1BP3, HPN, HPSE2, HSD17B11, HSD17B14, HSD17B6, HSP90AA1, HSPA1L, HSPA4, IFI27L2, IFIT2, IFT172, IFT46, IGF1, IGF1R, IGF2BP2, IGF2BP3, IGF2R, IGFBP3, IGFBP4, IGHMBP2, IKBKE, IKZF2, IKZF3, IL12RB1, IL17A, IL27RA, IL2RA, IL40, IL6R, ILRUN, INHBE, INS-IGF2, INSR, INTS9, IRF2BP1, IRF4, ISG20L2, ITGAD, ITGB3, ITIH4, ITPK1, ITSN2, JAG1, JOSD1, KALRN, KANK2, KAT6A, KCNB2, KCNIP2, KCNK16, KCNK6, KCNMB3, KCNN1, KCNQ1, KDM4B, KIAA0319, KIAA1614, KIAA1755, KIF1C, KIF27, KIF3C, KIFC2, KIR3DL1, KIRREL3, KLC3, KLF10, KLF2, KLHL24, KLHL8, KMT5C, KPNA1, KPNA3, KRI1, KYAT1, L3MBTL3, LAG3, LAMA5, LAMC1, LANCL1, LCORL, LDLR, LEMD2, LEPR, LGR6, LILRA3, LILRB5, LIPA, LIPG, LITAF, LLGL2, LMF1, LMO1, LNPK, LONRF1, LPA, LPL, LRBA, LRP2, LRRC1, LRRC24, LRRC25, LRRC75B, LST1, LTA, LTBP3, LTBR, MACO1, MAD1L1, MADD, MAFB, MAP2K7, MAP3K3, MAP3K4, MAP4K5, MAPK12, MARK3, MARK4, MASP2, MCC, MCL1, MEAK7, MECOM, MED13, MEF2C, MEGF9, MEIOB, MFN2, MGMT, MGRN1, MICAL3, MICB, MIDEAS, MIDN, MIER1, MLXIP, MLXIPL, MMP11, MMP9, MPDU1, MPP3, MPZL2, MRAS, MRC1, MS4A4A, MSR1, MTARC1, MTF2, MTFR1, MTMR3, MTRFR, MTTP, MUC1, MYEOV, MYH10, MYLK4, MYO15A, MYO1F, MYO7A, MYO9A, MYO9B, MYPOP, NAA38, NAB2, NAPB, NBPF3, NCKAP5L, NCOA3, NCOA7, NCOR2, NCR3, NDOR1, NECTIN2, NEMP1, NF1, NFE2L2, NFIA, NFIC, NFIX, NFKB1, NFKBIA, NIBAN1, NINJ1, NLRC3, NLRC5, NLRP6, NOP58, NOS3, NOSIP, NOSTRIN, NOTCH1, NPC1L1, NPHP3, NR1H4, NR1I2, NR2F6, NRG1, NRG4, NRXN2, NSMCE2, NT5C, NT5DC1, NTRK1, NTSR1, NUCKS1, NUCLEOLIN, NUDC, NUP85, NUP93, NUP98, NYNRIN, ONECUT1, ONECUT2, OPA3, OSGIN1, OXSR1, PACS2, PALM3, PAN3, PANX1, PAPLN, PAPPA2, PAX8, PCSK5, PCSK9, PDE10A, PDE1A, PDE3A, PDE3B, PDE4A, PDE4D, PDILT, PDPR, PEPD, PEX14, PEX39, PEX7, PFKM, PFKP, PFN1, PGAP4, PGS1, PHACTR1, PHC1, PHF23, PIAS3, PIEZO1, PIK3AP1, PIK3C2B, PISD, PITPNC1, PITPNM2, PIWIL3, PKD1, PKD2, PKHD1, PLAUR, PLCB3, PLCG2, PLEC, PLEKHG4, PLLP, PLPPR3, PLTP, PLXNA2, PLXND1, PMFBP1, PNLIPRP2, PNPLA3, PNPLA7, POLR2A, POLR3H, POR, POU2AF1, PPARD, PPARG, PPM1N, PPP1R13L, PPP1R37, PPP4R4, PPP5C, PPP6R2, PRKAB1, PRKAG2, PRKAR1B, PRKCE, PRKD2, PRKN, PRPF31, PRR12, PRR14L, PRR5L, PRRC2C, PRUNE1, PSD4, PSMD13, PTBP1, PTPN4, PTPRO, PTPRR, PTPRU, PTTG1IP, PUM2, PYROXD2, QSER1, QSOX2, QTGAL, R3HDM2, RAB31, RAB37, RAD51B, RAI14, RAP1GAP, RAPGEF3, RASA2, RASA3, RASGRP3, RAVER1, RBFOX2, RBM8A, RBMS1, RBMS3, RBPMS, RCL1, RCN3, RELB, RFLNA, RGS17, RGS19, RGS6, RHOBTB2, RHPN2, RIBC2, RILPL1, RIN3, RMI2, RNF115, RNF212B, RNF213, RNF215, RNF217, ROCK1, RORC, RPL13A, RPL6, RPRD2, RPS11, RRAGD, RRAS, RREB1, RSPO3, RUNX3, RYR1, S1PR2, SACK1E, SAE1, SALL1, SBF1, SBNO1, SBNO2, SCAF4, SCARB1, SCUBE3, SDC1, SDC4, SEC24B, SELENOI, SELL, SEMA3B, SEMA4G, SEMA7A, SENP1, SERPINA1, SERPINA10, SERPINA2, SERPINA6, SERPINF2, SERTAD2, SETBP1, SETD2, SGK1, SGMS1, SGSM1, SH2B2, SH2D2A, SH3BP1, SHARPIN, SHBG, SHC1, SHH, SIGLEC1, SIGLEC5, SIGLEC9, SIK3, SIM2, SIPA1L3, SKAP1, SKI, SLAMF7, SLC12A3, SLC12A8, SLC14A2, SLC16A9, SLC17A3, SLC17A7, SLC17A8, SLC1A5, SLC22A1, SLC22A12, SLC22A2, SLC22A3, SLC22A4, SLC25A29, SLC25A35, SLC25A47, SLC2A4, SLC2A9, SLC30A10, SLC30A8, SLC35D1, SLC38A7, SLC39A12, SLC39A4, SLC39A8, SLC43A1, SLC43A2, SLC44A2, SLC60A1, SLC7A1, SLC7A7, SLC7A9, SLC8A1, SLCO1B1, SLCO1B3, SLF2, SLFNL1, SMAD3, SMARCA4, SMC6, SMG1, SMG6, SMIM1, SMYD2, SND1, SNRPC, SNX13, SNX17, SOCS2, SOCS3, SOCS6, SOD3, SOX15, SOX7, SP7, SPACA6, SPC24, SPC25, SPEG, SPICE1, SPIRE2, SPPL2A, SPPL3, SPTBN1, SRD5A2, SREK1IP1, SSBP3, SSTR5, ST3GAL4, ST6GAL1, STAM, STARD10, STARD13, STARD3NL, STAT5B, STK33, STON1-GTF2A1L, STRN, STX10, SUGP1, SULF2, SUSD5, SWAP70, SYNE1, SYVN1, TAB1, TAF4, TAF5, TANGO6, TAOK2, TBC1D8, TBCD, TBL1XR1, TBX21, TCEA2, TCEA3, TCF3, TCF7L1, TCF7L2, TDRD10, TEAD4, TECTB, TEDC1, TENM4, TENT5A, TET2, TF, TFAP2B, TFCP2, TFCP2L1, TFEB, TGFB1, THADA, THAP9, THRB, TIMM29, TJP3, TLCD2, TLE3, TLE4, TLE5, TLK1, TLN2, TMC4, TMC6, TMC8, TMEM123, TMEM151A, TMEM50A, TMPRSS11E, TMPRSS2, TMPRSS6, TNFAIP6, TNFRSF10B, TNFRSF11A, TNFRSF13B, TNFSF11, TNFSF12, TNFSF14, TNIK, TNIP1, TNK1, TNK2, TNKS2, TNPO1, TNXB, TOM1, TOMM40, TOP1, TOR1B, TOX2, TP53, TPCN2, TPRX2, TRAF1, TRAF3, TRAF7, TRH, TRIB1, TRIM13, TRIM2, TRIM24, TRIM37, TRIM5, TRPS1, TSBP1, TSC2, TSHZ2, TSPAN8, TTC39B, TTN, TYK2, UBASH3B, UBE2B, UGT2B15, UGT2B7, UHRF1, UPB1, USO1, USP24, USP3, USP37, USP43, USP47, USP48, VASP, VEGFA, VMP1, VPS13C, WASHC4, WBP1L, WDR72, WDR81, WNT1, WNT9B, WRAP53, WT1, WWP2, YBX2, YWHAB, ZBTB16, ZBTB20, ZBTB35, ZBTB4, ZBTB40, ZBTB46, ZBTB7A, ZBTB7B, ZBTB7C, ZC3H4, ZC3HC1, ZCCHC7, ZDHHC18, ZFHX3, ZFP91, ZFPM1, ZFYVE1, ZHX3, ZMIZ1, ZNF16, ZNF160, ZNF19, ZNF226, ZNF251, ZNF28, ZNF280D, ZNF318, ZNF34, ZNF468, ZNF512B, ZNF554, ZNF563, ZNF582, ZNF608, ZNF613, ZNF644, ZNF652, ZNF704, ZNF76, ZNF793, ZNF800, ZNF845, ZPR1, ZSCAN1, ZYG11B
Column: NIHMS1651539-supplement-2.xlsx-ST14A-Unnamed_29
Caption: We first examined the consistency of the biomarker measurements10,11. After adjusting for statin usage (**Supplementary Table 1a**)

Paper: PMC7867639
